Source: Rummagene, which extracts columns of genes from supplementary tables. Genes are given as human symbols even where the study used another organism, and not in the table's order.

Genes (22): ADM AIM2 BET1L BICRA BIN1 ECHDC2 FUT7 GPS1 KCNJ2 LTBP4 PNPO POLB PTP4A3 QPCT SAFB SNCA TAF15 TNFSF10 TOMM40 TREML2 VEGFB ZFP36
Column: fgene-12-604714.nxml--Symbols
Caption: module genes and DEGs of the training set and DEGs of the test set (**Table 2**)  The information of 22 key genesFUT7TREML2KCNJ2POLBAIM2QPCTPTP4A3TNFSF10GLTSCR1ADMGPS1VEGFBECHDC2TAF15SAFBSNCABET1LTOMM40LTBP4PNPOBIN1ZFP36

Paper: PMC7905311
